Gene lists read by software from the paper's tables and supplementary files (Rummagene). Names were converted to human gene symbols, whatever the organism studied; row order is not kept.

Genes (1580): NUP98, AFMID, ASS1, F2RL1, MID2, ATP11A, DGKD, NADK, KLRK1, RAPGEF3, SLC35A3, KCNG2, CSF1R, HNMT, CDK7, GNG2, MAP3K13, SETD6, ARK2C, ITGA8, PRKG2, PRKCH, BMAL1, POU5F1, CHST11, PEX3, CATSPER1, LAMTOR2, PTGES2, MSX1, PITX3, CDC14B, DNAJA3, ZC3HAV1, MIA3, PSMB8, PARS2, RPAIN, SERGEF, DACH1, PIBF1, SHANK1, NEDD4, GATA3, F2, SCN5A, ZNRF3, TBK1, GABRA5, AGO3, POU1F1, HLA-G, PACSIN1, USP9Y, SLC7A3, CHST9, HLX, KAT7, DPP9, G6PC3, FLOT1, MTHFS, CDKN3, H3C12, PPP1R14D, AHR, ACSL5, GSG1L, RRAGA, ADAM30, FYN, RPL3L, MYADM, PRXL2A, BEST3, HACE1, KRT83, OR1J4, CNR1, MAD2L1, CCL19, PSME3, CAMK2A, HGS, CYP4F8, BBC3, TLR9, TM7SF2, OLFM1, BSN, NCOA2, ANO6, LPIN1, LHX9, SULF2, LCE3E, PSMB3, SLC10A4, MTMR14, SLC1A6, PLCG1, MAPK9, FPR1, C2, PALS1, MT1G, GAL3ST2, SLC17A4, RIPK2, FOXC2, ABCD1, ALOX12, MTOR, RPE65, PTEN, ETFBKMT, CYLD, FBLN5, NKX2-5, CLSTN1, TMEM102, RTN4R, TADA2B, FGR, AGTR2, UBR2, TBC1D20, STAT5A, DLC1, LRP4, RIOX2, DENND5A, ZC3H12D, STX4, NLRC5, HOXD3, TYK2, HSPA8, NPR1, SLC11A1, LDHA, AKTIP, SURF1, NELFA, MAP2K2, ACTR8, OLA1, TMED2, GABBR1, BRSK1, ORMDL1, SCG2, ENPP1, ATM, PSME1, BST1, PENK, FABP3, CACNA2D3, OAZ2, RPL34, CXCL14, SPN, PGK1, NOL3, CXCL1, NECTIN3, BCAM, LAMTOR5, PTGIS, MAP3K14, AP4E1, FGF23, CHST14, ESR2, FBL, SFRP1, REST, RASGRF1, CATSPER4, AP1M2, FOSL1, PIK3CA, SH3PXD2B, YWHAH, ANGPT1, BTRC, IL10, BIRC5, SLC17A7, H4C5, F3, LALBA, DMAC2L, MCM3AP, MYO5A, BATF, TGM3, ATP2B4, NTF3, FER, CELSR1, IL12B, ADAM11, SPINK6, DDX3X, PPP2R2D, KDM1A, NEURL1, STX3, NIPBL, PRKAG2, MERTK, FGF3, NDUFA13, STOX1, MED12, ARRB2, CHRNB2, LYPD5, ASNSD1, MAP3K6, POLR2K, RNF31, DNMT3A, MYMK, GABRA2, WNT6, ACADSB, WNT2, HAS1, TRUB1, PLA2G4C, MLLT3, ERBB3, LGMN, H2BC9, ATP6V1G2, CPEB3, TARDBP, NRG3, FUT2, CITED4, MAPK10, MCRS1, TNK2, GAR1, ALOX15, ATP2B3, NDUFA10, GLRA3, LTK, PARP10, METTL3, UBE3C, CD28, SCP2D1, RGS14, NUP88, RAPGEF2, IQSEC1, CDH17, GMFG, PAWR, CENPU, MACROH2A2, VMA21, LRRN1, SATB2, STXBP6, HEG1, IL6R, CCR4, H4C3, EPHA1, SNCA, LRRC19, KIF22, FGF1, HYDIN, RELA, KIT, FCER1A, CHID1, LGR5, UXS1, KDM7A, ELOVL6, SEMA7A, OCRL, ADM2, RPS5, ANXA6, ILK, SLC30A9, SLC16A11, ATP6V1B1, PAXBP1, RPS7, CCR8, CH25H, SLC7A6, TNMD, TLR5, SMUG1, RNF14, SMURF1, MGLL, MRPL42, ASB17, SLC35B3, CLIC4, BGN, SOD3, FBXL8, HNRNPA2B1, CYP46A1, MMD2, MAP1S, UBC, AHNAK, SYT5, PPP1R3B, DUSP6, DAGLB, IFNL3, VPS35, SLC8A1, PHF20, KANK1, BLOC1S5, PRR16, SH3YL1, DGCR8, PLSCR1, RPL4, GCG, PDX1, UBR5, PTGS2, SIX4, MAP1A, ETFA, EGF, DHRS3, OR52E4, UGT1A10, CDC27, RPS6KA4, RPGRIP1L, AVPR1A, LTBR, CTNND2, HSPBP1, KRTAP29-1, PRKCG, CA4, TF, WNT4, PRIM2, GJA4, PSMC5, NOD2, RNF166, PXYLP1, DDO, NEUROD2, OTOF, PDC, COX6C, PPP1CB, CD36, DDX28, BYSL, RAB8B, PPIA, USP44, EIF2S1, HFE, PTN, PSMC3, MAPK8IP2, POLA1, MYH10, SESN2, CAPZA2, DMPK, PERP, MTMR2, ABHD12, SLC6A5, GATA1, CD86, LEPROT, PALLD, SIX2, PLCB2, NKTR, KIF6, PKD1, NAXD, RIT2, OBSCN, LRIG3, OPA1, ARG1, RPL27A, ATP6V1B2, CLN6, SLC5A6, CHIA, BMI1, RB1, LHB, ATF1, FGG, DIO2, ADRB1, SIRPG, PSEN1, SLITRK6, FBXW11, AGL, IL1B, PITX2, SEMA4D, TFAM, KCNJ4, ALDH1A2, ARHGAP35, TMEM216, C5AR1, NMUR1, IL23A, DEDD, IDO1, ROR2, KCNC1, GRIA4, POLR2C, IFNA8, EPOR, NCOA1, ABCC5, KRAS, NEU2, TRPS1, GRB2, CRP, IFNA16, OR8K3, CFTR, CARD9, SUPT3H, CHMP6, H2BC21, BAK1, PCGF2, IMMT, TBC1D12, NELL1, PTGES3, RLN2, PPCS, DYNLL1, SPAM1, GTSE1, ATP5IF1, RNASET2, RPA3, NRG4, HFM1, DPM2, CC2D2A, ZNF703, PLXNA3, ATP6V0A4, DNAJA1, SYNC, PIK3C3, MC2R, ASNS, PLIN3, ATP1B1, TOMM20L, ADAMTS3, CSNK2B, PSMB1, GLI2, LPCAT1, SLC6A19, CALM3, SRPK1, MAP3K1, STXBP1, GABRB2, DCTN6, FOXL2, BCAT1, CHGA, HTR1B, CD1C, TOR1AIP1, TIMP2, ADAP2, SPI1, GCHFR, GNAS, PIH1D1, NDUFB8, STAT6, KL, ADAMTSL5, HDAC4, PDLIM5, TAGLN3, IRS1, ALB, IL4, IL15, GLUL, CATSPER3, P2RX2, MTMR6, NEFL, APP, DCTN5, RPS23, MASTL, THNSL2, NR0B1, FLCN, NSA2, TENM1, BNIP3L, SLC39A9, A2M, GPD2, FLAD1, ITSN1, MTMR12, SOCS5, PLCG2, DRD1, LTA, RNF34, IRF4, DPYSL3, KLHL23, CSNK1A1, MAPK1, PCSK9, CCT4, IL2, WNT3A, ATP11C, NCOA3, F7, KLHL22, SCAP, MAPK13, RNF213, VARS1, SMC3, ACADVL, TNKS2, CDK12, SLC25A32, CRHR2, IL6, ATP5F1B, PNKP, KITLG, RABGEF1, UNC5B, PIRT, TACR1, THRB, SDR42E1, PTAFR, WEE2, GIT2, PLA2G3, COXFA4, DUSP10, TUBB, INHBA, CD81, CNPY3, ADRB2, BDKRB2, PSMD1, CHFR, STAT1, HYAL3, VAV1, TNFRSF1A, DACH2, ZMYND11, H3C7, EML1, GOLGA5, FZD7, FGF20, CDC20, SRPX2, GPR65, PLEKHA2, GALNT7, CCDC8, SSTR4, AMZ2, GLE1, RGP1, MAFB, PDGFB, POMZP3, HNF1B, ANXA2, IL1A, RIC1, ORC4, BAD, IL17RA, H2BC26, INHBC, ZBTB16, CALCA, DDX1, ADCY1, HSF2BP, PLAAT3, CACNA1H, FEN1, UPF2, ACTN2, ARIH1, FERMT2, PPP2CA, JCHAIN, VEGFA, SOX11, PIK3R2, SLX1A, DCN, COL10A1, PMS1, KCNK6, EPHA7, BCAP31, GNAQ, AGA, MAP2K1, GRIK2, ADCY10, ID2, FN1, MAP3K19, PHACTR4, FGFRL1, BID, RGN, GRIK5, HABP4, ATAT1, ITPR3, MRPL13, STAR, CMKLR1, PTK2, TLR4, HAUS3, GM2A, ADD3, STRA8, B4GALT5, APBB1IP, CPE, ASCL2, SEMA6A, COMP, SDC1, PTPN5, CUL4B, WT1, ZFC3H1, C2CD4C, TCF21, SMPX, NKX6-1, BAX, ADGRE1, TNR, EXOSC3, SPPL3, MAPK3, ABAT, GCK, SLC3A2, OR4D2, PDE8A, MRPS2, CEP20, FBXO2, CDCA5, OR2M4, PDE11A, NDUFA3, CLOCK, PRKN, GDF9, SLC27A4, AKR1B10, LTBP4, MLYCD, KIFC1, GK, SCNN1D, DOC2A, SRPRA, CUBN, RERE, RAPGEF4, PSMA1, IL1R2, COQ6, RAB3A, GPR17, SUFU, GLI3, DAB2IP, CNTLN, KIF16B, DDX6, ATP2B2, NFATC2, SNW1, TNF, SMPD1, RPS19, CCT6B, SYNJ1, SPTA1, EDN1, AP2S1, CNTN1, FGF9, CAPZB, H4C9, TAS2R46, CYP1A2, AKAP1, RET, CNNM2, RAB20, SLC7A7, PINX1, CDC6, CRYAB, MYO18A, MAP1LC3B, LAMB2, ATP6V1E2, NOS2, PSMA7, SETDB1, ERCC1, BLOC1S1, SLC17A2, HMGB1, SLC39A14, SLC22A12, APBB2, PAX2, CYP11B2, SSNA1, ADRA2A, PFKFB4, NAGS, NUMA1, APOA1, LEPR, KCNE2, CLSTN3, AMH, PMP22, NR1D1, CAT, MYH9, SYTL1, RPS6KA3, CCL11, YWHAB, HLTF, CTNNB1, CPT1A, DCP1A, HAUS8, RASGRF2, PTPRJ, KAT2A, CERT1, UBE2V2, TKT, CLEC4D, TOR1A, RRN3, IFNA2, APOL1, CASP3, MRC1, ATP6V0A2, AOPEP, MMP14, CXCL9, CPNE6, TAF10, NPRL3, CHST7, NLGN4Y, MRPL23, TRPV1, SHOX2, GXYLT2, CEP43, CCL4, OR10G9, APC, GALNT2, SOX6, TGFBR2, CIB1, SRGAP2C, VASP, ZNF91, PGM2, MAP10, VEGFD, EIF2AK4, TBX15, CETN1, COX7A2L, TBX1, CUL3, SMCP, RARG, WRN, WNT8B, ELMOD1, SQSTM1, FGF13, KLRF2, CDK9, KCNE4, FMN2, FTSJ3, SENP2, RBL2, ALOX15B, DNMT1, WLS, CLDN22, DNAAF1, CBL, MAP1B, PKIA, GEN1, FAS, UGT2B7, AOX1, SRSF2, LMOD1, CRB1, SHCBP1, CDKN1B, HSP90B1, COL23A1, NKX6-2, TRRAP, RAP1GDS1, SERPINE2, ASH2L, USP29, NUP37, PIK3R3, TRDN, GAPT, POLR3GL, SETMAR, GTF3C5, AP1AR, EVPL, CATIP, FSCN1, CACNA1C, ELOA, NEK9, MRPS12, NR4A2, CHRNA10, RELN, SGK3, EPHA5, TNC, WASHC1, ACSS2, PSMD10, DVL2, PROZ, TBL1XR1, HLA-DQB2, HADH, PARK7, VPS13C, ENSA, SLC25A21, RACGAP1, GCN1, OR7C1, CYP27A1, TINAG, NDUFAB1, CRYZL1, NLRP12, MS4A1, RAB10, MDM2, ADD1, MAPKAPK3, PRKD1, PODN, NOD1, CCR7, NME5, PROC, HDAC1, DDX39B, ATF4, TWIST1, PABPC1, LRAT, ATRX, GRIK3, PXN, SNAI1, WNT7A, ANGPTL4, RPS4Y1, PRKD2, RPL28, SIRT6, CCNB3, PRKACB, FCN2, MC5R, GPX1, PRNP, RBP4, PLD1, EPB42, ASAP1, CELSR2, MPC1, DEFA5, PRKAR2A, CHMP5, SMG5, LIMK2, LIMK1, PPP1R8, SCAMP5, ICAM2, E2F4, SYP, IL5RA, ROBO1, CAMP, APIP, NLGN2, SEMA3A, RAP1GAP, CHRNA3, RNASE11, TNS4, GSK3A, PLA1A, ITCH, SLC13A5, GNG3, SLA2, PIK3CG, GJB2, OR2AT4, AQP1, CPPED1, NEUROD1, RPL5, RHOA, AIF1, NRF1, AIP, EIF3B, AP3D1, MYH8, PSIP1, GABRG1, BLM, OPN1MW, NUP93, NUP153, ACTN4, CALM1, OIT3, SLC26A8, RAB5C, GALR1, H3C11, TFAP2B, LARGE1, SMAD3, IGLL5, ROPN1B, PLA2G2A, SLC6A3, CCN2, DSP, EN1, PPARA, BCL2L11, SUPT20H, UPF3B, ANK2, RAB21, MACF1, GLI1, AGPAT3, ALDOA, ACO2, MRPS28, FRYL, EGFR, SLC27A2, GALR2, SEC14L1, MYLK3, TRPM3, RNF43, STC1, CPLX3, JMJD6, HIF1A, ADCY2, STOM, AIM2, GRIA1, TMEM33, PTGIR, PLPP3, UCN2, TRIM33, PRELID1, LEFTY2, TIE1, ACIN1, INPP5K, ATP7A, CRH, PDCD4, LAMB3, CRTAP, ADAM8, KCNK3, ABCC8, CEACAM6, HTR2C, MAP3K3, UTS2B, RNF121, RPL26, MED19, DAPK1, IL17A, AFAP1, LACRT, PLA2G5, NDUFS7, GMDS, LRRC55, ALDH1A3, LRGUK, HK3, ZNF146, ACVR1, PSMC2, ST3GAL3, GOLPH3, CUL1, MNAT1, MUC2, RAN, VTCN1, PROM2, CENPI, NDUFA7, CPAP, ITGA1, PSMC1, RPS6KB1, TPP1, LRRC46, PEX2, MYLK, TRIM11, BIRC3, HIRA, NCSTN, CD2AP, CLASP1, RPS6KA5, FOXO1, WWTR1, RNF146, SGSM3, NR5A2, SRD5A1, IL18, MMP2, TUBGCP3, NOG, NACC2, SERPINB7, PRPF19, PLCB4, NOP10, KRTAP22-1, SIX3, CRIM1, FBLN1, IFNA10, SKA2, CDC42, ACADM, VAX1, ACSL4, NCALD, SNX6, GINS4, ERAP1, GMIP, VPS11, SMCHD1, PGAM4, ALG8, HBG2, RYR3, PHC1, HERPUD1, IFNA13, ACTC1, CRHBP, ACSBG1, KLHL3, MECP2, ST6GALNAC1, DTNBP1, CNOT2, ELAC2, FLRT1, TAOK1, RPS17, APEH, LGALS1, TBX20, RASEF, GSK3B, SLC20A1, UQCRFS1, PHACTR2, THOC3, PAFAH1B1, ZPR1, RPS29, SOCS7, CLU, EPHB3, SFN, THOC5, ESCO1, SELENON, ANXA13, RNF125, PCNT, FST, DDOST, PAQR5, NR1D2, TBC1D10C, CPSF2, MFN1, CST8, H2BC13, SLC8B1, BRK1, SH3GL2, ADA2, NPHS1, SLC10A6, SIRT1, SRRM1, SYBU, ESR1, SOD1, CLCF1, ANXA1, BRSK2, MYBPC3, IFNA6, RSL1D1, AEN, TOMM34, SLC38A9, USP36, RGS2, CIC, OR1C1, TARBP2, MLST8, BCL6, COL1A1, KLHL25, NELFE, HSPB1, SLC18A2, XK, WIPI1, PICK1, HMX2, PYCARD, HIPK2, CTSV, PSMD2, NDUFS8, HES1, ECT2, NHERF1, ZACN, MIEN1, RNF19B, EIF2AK3, ZNF485, GNAI1, STXBP5, KIF13A, VAPB, OR5W2, H3C4, TGFBR1, IL20RB, PON1, RAB3B, COL28A1, THY1, OTOL1, NSFL1C, ZDHHC21, PLA2G4A, ETS2, AP1G1, NEU4, MMUT, POLR1E, IFNA14, SV2A, TAF8, TYMS, TIAM1, ITGB1BP1, LRRC7, IKZF1, PRKAR2B, PTGS1, SNRPG, VPS33A, BCL10, LRRK2, AP2B1, PSMA2, MAD1L1, ORC2, FZD5, SRSF5, ZGLP1, PLA2R1, USP39, CCNY, ANKS4B, RAB11FIP5, WDPCP, MAT1A, CNEP1R1, SETX, NAA10, ARF1, GPR26, PDE3A, AACS, UGP2, PFN2, LEP, MMRN1, TLR7, MRPS25, POLR2A, FZD1, GTF2H4, MUC5B, MIEF2, BTK, AJUBA, TEX10, CD3D, CACNA1A, FLNC, TTYH2, SLC32A1, TRIM28, SH2D1B, FKBP1A, VIL1, PRKACG, TNFRSF13B, TRIM37, SCN10A, MKKS, FTHL17, ACVRL1, KCNIP4, TRPC7, NT5E, EFNA5, P2RX4, ADRA2C, UPF1, ABR, AP1M1, TNFSF4, ABRA, JADE1, PCDHB13, CHN2, PLK5, AK3, MLXIPL, PSMD5, PVR, HERC5, TRIAP1, SAA1, PSME2, MYH6, RPS27A, B2M, NOL6, TPPP3, HYAL1, PIP5K1C, VAMP8, RAB43, TGFB1, COL25A1, TMC2, TWF1, KNTC1, DLX3, SOX1, NDUFS5, EPHA4, TMEM67, MTA1, TUBB4B, PCBP2, KCNE5, NR2E3, SPATA32, PROX1, FOS, ANAPC10, ARID4B, NDUFB11, FTSJ1, HLA-DRB3, ULK3, NPY1R, PRKCB, CAPN3, CREB3L2, DYDC2, SYT4, SPP2, TNNI3, NTRK1, CALR, CSNK1D, PTPN2, STOML2, POLA2, POLR3B, TRIB2, CCDC22, NDN, THAP12, BRAF, TBCE, FGF8, GDF11, IFNL1, MYO6, CATSPER2, C2CD4A, EP300, TNFAIP3, S100A1, RUFY3, ARSG, IMPACT, HAP1, HLA-DOA, HYKK, DPM3, ACD, TNNC2, SELENOS, CPEB1, CAMK2G, CHI3L2, ZNF385B, DLG4, PMM1, TAF1C, S100A7, F12, KMT5B, VSIR, CNBD2, KCNA6, GABARAPL1, ARHGEF16, TMOD1, TNK1, BICC1, NFATC3, TXNIP, RIGI, DHRS4, ITGB1, AKAP8, UPK3A, UBASH3B, POT1, ALG12, FGFR1, BATF3, TP53, SGSH, AICDA, MAPT, CCNA1, RBPMS, TNFSF11, CBX3, FOXRED2, RPS21, CLDN6, MAMSTR, HELQ, GLP2R, GDF7, TMPRSS11B, PCSK5, FRZB, RAMP1, MYO10, ZFP90, UBE2E2, PML, UBE2J1, HS3ST5, XPA, ABCA1, BUB3, SPAG9, MAP3K7, ACOT1, RBM4, THRAP3, JPH1, TFAP2D, KRTAP10-7, HTR2A, TSC22D3, HSF2, TSPY1, GSX1, CACNG4, DUT, PPP1R2C, PSMA5, OPRK1, CLIC2, CDH1, PRDM14, ELOC, NQO1, ELAVL3, BAIAP2, ELK1, KCNG1, WDR97, YES1, TREM1, POLR2J, TNIK, SLC9A2, STAB1, AKAP7, SLC30A3, ERRFI1, AKR1C4, PINK1, TEX15, CEBPB, ZNF385A, KPNA5, CCNC, RPS10, CCNB1, RNF175, LPIN2, FGF2, GPR119, GJA1, PIK3CB, KCNQ5, PRKCQ, CUL4A, GHRH, CACTIN, NAT8, PSMB7, BET1, IL11, AVP, CA9, SCAMP1, CCR2, AGRN, RNF126, TFAP4, TP63, EFNA2, ATP2A2, TRAF6, EREG, DHFR, CENPF, CLIC1, HIBCH, APOL3, IFNA1, ARV1, SLC17A3, SPINK13, GAS6, CDH2, HSP90AA1, DOCK2, BCAR1, HTRA2, OR8G1, WNT7B
Column: pone.0200003.s006.txt--Unnamed_86

Genes (1552): SRP9, ACSL3, MAPK3, BBS2, ISL1, FASLG, STXBP1, UBE4A, THRAP3, MSTN, CDH16, IL12A, VEGFB, DVL3, MTM1, SH3BP5L, RGN, XK, ATP5PB, PSEN2, VAV1, DBH, XDH, SMPD4, CBL, DNM1, MED12L, QRICH1, CCKAR, PRDX1, MRPL51, TYMS, CAV3, EEF1A1, MRPS10, ASIC2, PTK2, TIMP1, CDKN2C, ALDH3A2, PGM1, DIO3, SERINC5, GJA1, ANKRD17, CSK, IGF1, PAWR, BMPER, CSRP3, PFN1, CHRNA3, IPO9, ABL2, RBM22, EDN3, OVOL1, FGF5, DLX2, PJA2, MLST8, AQP9, MEF2D, S100B, CHEK2, SRSF7, UGT2B28, DNAL4, OMD, NOTCH4, SEH1L, MYL3, SERPING1, OCRL, MBD3, SLC20A2, AP3M1, ARHGDIA, PKD1L1, TSPAN4, PXK, PPP1R26, FADD, ANK2, PML, DDX3X, TAF1B, H1-4, HTR2B, SETDB2, CDKN1B, RALB, HPCA, POU4F1, MESP2, C2CD5, H4C5, DYNLL1, NR2E1, CNEP1R1, PMEL, CDK1, CAB39, ACVRL1, CDC16, CASP8, GPM6A, MYLIP, GCK, IFNLR1, EBF4, SLC1A6, HSD17B4, GNAT1, FOXC2, RXRA, GNMT, VANGL2, NAGS, MZF1, VPS54, ATP6AP1, BGLAP, VNN1, BST2, ARID1A, CALM1, MTX1, GRHL3, NR4A3, SRSF3, UTS2, P2RX4, LHX1, ZFYVE16, BAG4, TYRP1, AKAP12, ACACA, PTGES, KCNA6, SHH, SEMA3A, MAN2A2, ABCA7, BTG2, USP47, NEK11, KCNAB1, RNASE3, LINGO2, SLC16A7, PIK3R2, LCE6A, DDO, EPHB3, PRPF19, BEX1, PPP1R15A, SNRPE, RETN, CXADR, YAP1, PITPNA, CEBPB, ATP1B3, GNGT1, TMEM161A, RNPEPL1, BAIAP2L1, SLC9A1, LDHB, LIF, APOC2, FZD10, HOXD9, HLA-DQB1, SUGP1, ARF3, TRPC3, NKTR, CHMP4C, DUSP6, IL33, FBXO17, SLC15A2, FARP2, MFN2, TGFB1, KCND2, LILRB4, DNALI1, ESR1, PHC1, KCNMB2, SP3, PSMF1, KAT2A, CIB1, AGRN, HCRT, CTNNBIP1, POLR3A, BPGM, ZFYVE9, RPF2, RIPK3, ANXA3, ITGB2, HCN1, SEMA4G, KHDRBS1, OR6C1, SHOX2, TRIOBP, AKT2, PLAU, CD276, SYT16, CLCF1, CTNS, WASF2, SLC5A1, USP6, GNL3L, ACKR3, TNFSF12, CHRNA10, POLR2A, RAB11B, GNG8, EXOSC2, PGA4, SERPINA4, TWIST1, AK8, MDN1, CHRNA4, DNMT1, IRS1, PXMP4, SNRPD1, BMP7, PROX1, TULP3, ROCK1, NPAP1, CD24, CXCR3, RPS21, NACA, FURIN, KRT23, COX6B2, BTN3A1, EXOC8, DST, CYP46A1, ADAMTS12, PRAMEF2, SIK1, FA2H, BRF2, EMX1, H3-3B, GMDS, IFNL3, PPIP5K1, NT5C, PGAM4, ZSCAN25, PTPRK, PSME4, ABCD2, ID1, JPH2, APOC1, FBXW11, FGF1, TREX1, FAM13B, GALNT12, TMEM163, WNT1, ARFGEF3, WNT10A, EFNB3, TNFRSF12A, UBA3, EPHB1, RLIG1, ID3, ARAP2, RTEL1, RAB23, TOMM6, UBE2E1, ADAMTS16, CTDSP1, SPOCK3, NCKIPSD, HPN, PRPF40A, KRT71, MAGT1, ERCC5, KLHL7, NEK6, COA1, CALU, RASSF1, SNAP91, CTDP1, RASA4B, NR5A1, ARHGAP17, DUSP19, PAX2, KCTD10, ANXA2, PTPN11, CCL5, ALS2, TRIM40, SUB1, F11R, ABL1, RAB3B, CCR7, B4GALT2, DNM1L, PCBP1, CEBPG, CDCA8, SSTR2, ICAM4, POLR2L, SRP54, NUP107, GGTLC1, BMP4, RPS11, PINX1, MYO18A, TAF11, SLC22A2, SV2C, MAPKAP1, JAM3, SLC22A4, CDC42, GUCY1B1, BRDT, ARHGAP10, EP300, PSMA3, E2F7, CD9, STC1, NDUFA1, TEAD4, SH3GL2, SMAD2, SLC26A5, PER2, TIMP3, WNT9A, ITM2C, OSBPL10, CYP1B1, WDR83, H4C2, NCKAP1L, PRG2, PTPN6, IFNA13, MPV17L, HSPA1B, STX6, ALDOB, DYNC1H1, MAPK14, ANKLE2, CAP2, PDCD6IP, TMOD1, NOTCH2, COX4I1, H2BC3, UGT2B11, INO80C, ZNF358, OSBPL6, SLC9A8, GPR83, KIF18B, OSER1, APBB1, GLI3, CALM2, CLCNKA, RDH10, NOD2, KCNH1, E2F1, EPB41L1, TAF5, TAF4B, CXCL8, PPIL2, TBCC, CLASP1, SMAD3, LONRF1, DGAT2, ZBTB1, OXCT1, EDEM2, GDF5, ELFN1, WDR62, BTK, AURKB, MACROH2A1, CRH, H4C7, ZBTB7A, NKX2-1, PSME1, ABCC8, FGF18, MRE11, TRAM1, LAMA5, ITGB1, KMO, TMEM100, ST3GAL1, DOCK4, GRP, AIMP2, CNNM2, SP140, LHB, SCN3B, ATP5F1C, ZFPM1, MUC4, SKIL, PTHLH, VAMP8, VPS11, PEX11A, DUSP18, SIRT2, H6PD, TPM4, BCL3, ARHGAP35, F2RL2, ALG3, B4GALT3, TAPBPL, NSUN2, USP2, SCUBE1, TRH, SP1, GNB5, CEP126, SLC4A4, CCL21, PYGO2, SUFU, DTNBP1, SEMA3C, CLOCK, SOCS1, PGK2, MCM8, UBR2, DFFB, CDK5R1, DLC1, NCK1, KIFAP3, PSMB2, CYP2F1, GRIK2, PLP1, IL1B, KIF3C, FOXO1, RSPO1, KLF4, PIK3CG, SET, PLEKHG1, LDLRAP1, CDKN1C, AKAP7, COL2A1, ADRB2, CYP3A4, SLC25A2, LGI4, ERBB2, OSR1, GH1, ASIP, OXTR, GHRL, NTRK1, FAM162A, POLR2C, SYT6, NRSN2, CCNK, MRPS35, MAPK11, PPP2R5B, FAM9A, ATP5F1B, KRT17, RPS27A, NID1, BMP6, PLD2, AKT1, GHSR, BDKRB1, FGF7, HTT, UBE2D2, CXCL2, CCND1, TBC1D10A, IL12RB2, OR2B8, CLASP2, AGER, CREBBP, RSU1, SYT13, SPINK2, SERINC1, TBL1XR1, ADCY8, LIG4, ABCB11, TLR7, VAMP3, SMPD1, NPPA, CLIC2, SREBF1, FOXJ1, LMOD2, TNFRSF9, STX17, IFT140, CHRNB2, PLPP1, VCAM1, IMPA1, MAG, ATP2B2, MRPL23, TTN, MAP2K2, PRKCZ, ACTR3, PSMB1, RP1L1, PACSIN1, MTNR1A, RYBP, SNTA1, IL6, PKDREJ, PTGER4, CSF1, COX10, ILK, EPB41L3, ENPEP, HEXA, GOLGA2, EDEM3, ALDOC, ATP8A1, WIF1, PTAFR, MAP3K12, KDR, HLA-DRB4, DDX54, KRT13, EXOSC4, PSMC6, MAT2A, CUX2, ACR, HDAC11, SASH3, PIGV, PHKA2, CXCL9, COX15, ARRB1, FGF10, ATAT1, F2R, ZNF304, HUWE1, TLL2, KRT8, H4C16, GAPDH, MAP3K14, MYH14, PIK3R1, SFN, CRTC2, PAK3, STXBP3, DVL1, CD163L1, PRDX3, SSH3, SYT1, NAP1L2, EHD4, PSMG2, SCYL1, MRPL38, FDXACB1, PITX2, EIF4A3, SNX9, ADRA2C, PLAGL2, LRG1, CNOT3, CHD2, GPAM, ANK3, ASRGL1, BTRC, BCL2, CDKL2, DDRGK1, SRSF2, SLC38A9, PSMC2, KCNA7, SPAST, CITED1, CHKB, RMI1, PDE1B, CYP39A1, AK2, COL11A1, UQCRC2, UBE2D3, DUSP2, GALR1, WNT7B, PSMA6, HBE1, OTC, VTI1A, MSX1, CDK5, TK1, DMC1, TRIB3, PKP3, UBTF, SELENON, CD27, TNFSF18, RSPH4A, IFITM1, SASH1, IRS2, KCNJ15, PGF, GPS2, NUP35, SLC8B1, ATP7A, ALOX12B, EZR, KIF3B, DEGS1, MAP2K6, HCFC1, INSIG1, MRPS34, OR10T2, BDH1, HORMAD2, NPR1, FZD2, RAB11A, ARFGEF2, SOX9, SFRP1, PUS3, CRK, WFDC12, HMOX1, LTBP3, COPG1, CPEB3, DRD2, TOP1, ACAA2, DPM1, SAFB, USP6NL, PFKM, ARL6IP5, SNRNP70, FOXH1, CALR, FGFBP1, OR10S1, SLC5A12, HPRT1, LIPC, PKDCC, ZEB1, SERPINE1, MEP1A, TAP1, GRIK3, COL4A5, HMGCR, ASS1, MYL11, GMIP, KRT4, PTPN5, NUFIP1, REG3G, ACE, PAICS, SNX17, SEC24B, SAXO1, C1QTNF3, PCLO, NRG1, ITK, KCNS1, ETS2, RFC2, ERCC4, CDYL, FAT4, AEBP1, RBM23, PSMC1, SLC26A1, PRMT1, RPL35A, TPGS2, RPS5, KCNA2, NLRP12, FGG, FANCG, PIGQ, MAP2K1, OXT, LCAT, MICALL2, HDGFL2, DSG4, SEMA4F, EDAR, PLK1, OR4C15, IFNA1, GNAI1, IFNA14, THBS1, MYO9B, RBFOX1, GABRB1, HTR3C, DOK2, ENG, RPL37, CCL3, FES, COL3A1, FOSB, RAC2, IQGAP2, BMP10, GOT2, IFNE, SCN10A, PAF1, PSMD9, IL17RC, VCL, CAPZA1, LYN, MAN1B1, PCSK1N, SMC1A, RNF17, PPARA, HFE, TBX21, NPNT, DRD5, SLC9A5, MGLL, SUMO1, PSMD6, CDK5RAP3, LHX5, EPHA8, TOPORS, CDKN2D, CACNB2, FGFR1, AP1M2, CCL19, SLC35B2, GSK3B, CYP2W1, AQP3, BRD1, CSF3R, ARL13B, CTSB, TPX2, SULT1C4, TSC2, INS, PLA2G1B, UBE2I, POLR2F, UBE3A, PPP3CA, ATG5, RGS6, SLC30A1, CITED2, FEZF2, ATP6V1B1, WLS, EDN1, CHRD, NUP133, BSND, RORC, NEDD4, POLB, MUC2, CD1D, CASQ2, B4GALT5, PIGF, FKBP6, NOS2, H2BC17, TUT4, RRM1, IPO4, L1CAM, ABCC2, SELENOI, GNAI3, ROBO1, BHLHA15, GPI, EGLN2, NPY5R, KYNU, PLAUR, ZNF268, CASP1, RIOK3, SLC6A3, PSME2, CCR5, ZNF681, APBB2, EDN2, SIRPG, PHF21A, CASP3, SLC39A5, IFNAR1, LRRC19, BCOR, SHANK2, DDX17, GBP7, PRPF38B, MYBPC3, F11, PSMB11, GLRA3, CPLX1, CEP89, TPM1, SOD2, SPIN1, USP33, GABBR1, WDR19, MAP2K7, ATP5F1A, KCNMA1, COL1A1, DISP1, BPIFB1, ICAM3, SRF, CD109, LZIC, H4C13, PTK7, HRAS, GMPR, TBK1, RPS20, SNAP25, PROC, ATP6V0D1, PAIP1, VPS18, SNAI1, SRD5A1, UGT1A4, BEST1, TRMT5, CIT, PSMD4, MAPK7, ATP8B2, ADAMTS3, C5AR1, PPARD, LAT2, XRCC6, CENPU, JCHAIN, ALB, MYO1C, MMP24, HERPUD1, CRYBA2, COL16A1, SKP1, NT5E, EDNRB, NUTF2, CBY1, TBC1D7, MTHFD2L, EDA2R, SIRT3, CLCN3, TMEM59, DEFA4, DCTN3, GNA13, HPGD, CDC26, SETMAR, TRIB2, NHERF1, COL9A1, UNC13C, SLC35A1, TCIRG1, CENPF, H1-3, OFD1, TUBB2B, MYH9, FRMD3, DCSTAMP, SH2B3, ACOD1, KDM4E, TRPC7, ZNF831, IL5, LRP4, PRKACA, RNF4, EREG, PTN, SLIT3, HSPB1, XIAP, NAAA, RPL32, SPATA31A1, SPHK1, RYR2, NDUFB10, ADAM9, PDGFB, SPRED2, KITLG, APOL1, GPD2, PHF12, EYA4, HAS2, NFE2L2, AASDHPPT, ACHE, NASP, ECHS1, CLEC2D, SLC25A19, ESAM, TRIM32, PLA2G5, FGFR2, LRPPRC, SDHC, TOMM40L, MMP14, RPL27, F2RL1, NGDN, NCK2, MICU1, ATP5F1E, H2BC11, INHA, ADAMTSL5, FETUB, MMP2, CLNS1A, OR51V1, STRC, RASA3, ACMSD, EDA, OPRL1, CARS2, AVP, RXRB, NXT2, SNAI2, POLR2B, PPM1A, SOX4, RPS3A, TP53BP1, NLGN3, U2AF1, NDUFA5, AGTR2, MAD1L1, UCN, MCOLN1, TLR5, CHMP2B, DLST, LRRC4B, RPL10L, FOXP3, DISC1, SRI, CIPC, NKX6-1, NUP62CL, EFEMP1, DUSP3, EML6, SPON2, TLR1, KCNQ4, WDR81, NPM1, RPS15, MPDZ, IL10, TULP1, PAK1, MCU, FABP4, CYP26C1, EIF4B, PHYH, MC4R, UNC5B, IGF2, DDOST, EN2, CACUL1, ATR, CAV2, CHUK, WRN, CAV1, CDK2, KAT2B, SCARA3, GBA1, ABI1, NTS, OR2A4, NBN, RXFP2, HMGB1, CDC37L1, COL13A1, EPM2AIP1, MYPN, PIN1, SPTAN1, SLC43A1, NR2F1, PIK3R6, LRRK1, CKAP5, TGFB2, SNRPF, PHPT1, OR51B6, SULT2A1, KLC4, LRRN3, PSMA4, ATP1B1, EGF, CXCL1, IFNA21, HLA-DRB1, AKAP13, SLC44A4, MECP2, ZNF703, PSMB9, PLXNB2, CPS1, USP17L3, CACNA1G, MED1, RNASE1, NSD3, PLPPR3, CDH1, WDPCP, PDE4D, SRSF11, TRIM6, AGT, C3, SELE, RB1, GSDMD, DFFA, APP, MAD2L2, SIPA1L1, STK4, TEC, PRM2, GAP43, SLC66A1, PCK2, C2CD3, CACNG8, IL4, DUSP9, KRTAP15-1, KCNQ1, ITGA2, CDC25A, C4A, DRP2, UNC13D, SYN1, IL13RA2, HAUS6, SRGAP2C, CREB1, OR7D4, SELENOS, COL27A1, SLITRK5, TRIM13, MRPL19, PRKCA, RICTOR, TADA1, PTGS2, ELL3, OR4D6, ATP6V0E2, ELOB, RASAL3, MERTK, RPL6, DNAJA1, ARHGEF2, CLCA2, CHID1, EPC1, ARHGEF7, CCL26, PIKFYVE, CMTR2, S100A12, MME, SFRP2, ICAM1, ADM, PRKCQ, MBIP, PTF1A, RAB22A, AFDN, FOS, PAPLN, PLXNA2, PSMD7, CLIC6, RRAGB, FBP1, RGS14, BDNF, NACC2, THRA, PKP2, SHC1, KLK7, MEF2A, PLA2G2F, PCDHA1, RPS6KA1, BCL2L1, ZEB2, MRAP2, GSTO2, POLR1D, CASP9, TCAF2, ARHGEF3, KANK1, ADCYAP1, PLCB1, MEF2C, USP17L7, GEMIN4, ZNF580, EZH2, ANAPC1, SIRT1, NF1, DTX3L, SLC7A2, GREM1, BAG3, HDAC9, LEP, ATP2B4, SEMA5A, GAS1, LAMP2, TRPM4, DHRS2, ARHGEF5, SFTPD, UBA52, CCN1, KDM6A, WASHC5, ID4, NPAS2, PRELP, LRRC17, WNK3, TXN, DYNC1I1, IRAK3, HAS1, SURF1, KCNA3, BLOC1S3, B3GNT5, KLF1, DTWD2, EXOSC9, INPP5J, CSNK2A1, NBAS, FREM1, PLOD1, HNRNPD, PRDX5, HLA-F, UBE2N, ITGA1, NOP14, IFNA17, PPP1R12A, ADD2, NMD3, GDNF, NLRP1, CD79A, HEPACAM2, LCK, ROBO2, LIMK1, NGEF, TBCD, PLA2G6, BIRC5, CARM1, S100A7, MRPL37, CRY2, CCK, IFNB1, HTRA1, H3C10, PEX14, PDPK1, ATG14, GLIPR1L1, DPEP1, BARD1, EIF2AK4, PALM, TNFSF11, CHMP1B, BAHD1, MAT1A, TMEM131L, HRC, TAF1C, PLXNA1, NADSYN1, HSP90AB1, PRKACG, FOXN4, EIF2B3, CTPS2, PYGM, IST1, OR52N1, CALB2, CFLAR, POLR2I, CD2AP, CFD, DRD3, CXCR1, FLAD1, ITGA2B, ISG20, CATSPER1, NTF4, ABCB6, ELL2, C1QTNF12, ADA, HMBS, TBC1D5, ITIH6, GOLT1A, PHYKPL, AQP8, RAG1, RGS19, C2CD4C, IFT122, INTS3, DDX39A, RANBP2, VIP, ADCYAP1R1, AMER1, IKBKG, ERAP2, ANGPTL3, NRGN, MRPL58, GGN, RAB27B, NUDT3, LRRC7, APLP2, SNX21, BAZ2A, MORF4L1, CD86, SMAD7, SNAPIN, RPL29, KCNH2, IFNL1, CDC37, HYAL2, EXOC2, IFNA10, CCBE1, NEK2, CNGA4, SUPT6H, BAD, SULT1B1, KCNC4, FFAR2, IRF2, CCNT2, ABCC9, GRM2, EIF3D, NME1, IDO2, AIF1, SRD5A3, PPARG, ADAMTS17, MRPL16, ACSS2, ST6GALNAC1, NES, NRXN1, GIPR, INSL3, CBX7, SMURF1, AP3B1, ANAPC2, CARD9, TP63, WNT5A, DTNA, PRKN, APOA2, FOXQ1, PGC, SLPI, IPO7, EIF2AK1, KIF18A, KCNJ5, RCAN2, ADRA1A, CASP2, GLP2R, METTL21A, OR6C75, USP34, CYLD, SMYD3, RB1CC1, KRTAP10-2, ERCC1, BBC3, VPS37B, NOS1, AXIN1, BRCA2, OR5P2, WDR77, TPR, TLR4, SKIC2, PAPSS1, ERBB4, OPCML, CYTL1, MAJIN, RAB8A, SAR1B, IQGAP1, EFHC1, BATF, SNX18, G6PD, ATRX, MLPH, PCGF5, SMC3, RCHY1, RAB13, PRKCG, PRKACB, RIPK2, NR1D1, HDAC5, NECTIN2, CYP2R1, PRKAA1, BLM, DEDD2, TNFRSF11A, NREP, NUDT7, CTNNB1, SLC17A3, FAM170B, WNT9B, F9, NOCT, SOX2, ST3GAL5, MOV10L1, LOXL1, LILRB2, RASGRP1, GATA1, RELN, SMPD2, CST7, TUBG1, EGFR, DRD4, C16orf89, DTX1, DGKH, LGALS9, ANXA1, GABRA2, BABAM2, PMPCB, SUPV3L1, MPP1, TERF1, N4BP1, ANAPC4, SMC5, ACTN1, ELOVL1, MST1, RPL18A, TRAF2, SFRP5, GAL3ST1
Column: pone.0200003.s006.txt--Unnamed_87

Paper: PMC6049916 (part 30 of 145)
